Gene lists read by software from the paper's tables and supplementary files (Rummagene). Names were converted to human gene symbols, whatever the organism studied; row order is not kept.

Genes (14): RGS5 HDAC10 CDK6 CD99L2 B4GALNT3 INMT B4GALNT4 ZDHHC14 AKAP12 YIPF6 BCAR1 SPATA13 CROT MEGF8
Column: 41598_2023_47816_MOESM4_ESM.xlsx-her2_basal-Unnamed_0; 41598_2023_47816_MOESM4_ESM.xlsx-her2_lumA-Unnamed_0; 41598_2023_47816_MOESM4_ESM.xlsx-her2_lumB-Unnamed_0; 41598_2023_47816_MOESM4_ESM.xlsx-her2_normallike-Unnamed_0
Caption: The genes expressed differently across the five subtypes are presented in Supplementary Files S3, **S4**  Supplementary Information 4

Genes (26): MSL1 IL20RB ENO1 LAT FABP5 FTL CCRL2 IL27RA MYO1F NDST4 TMEM119 ZGPAT MUTYH AGBL2 ITGA11 IL1B MANF H2AC20 TMEM86B PTGDS IFITM1 TNFSF14 CEACAM19 IRF1 SEC31B HCLS1
Column: 41598_2023_47816_MOESM6_ESM.xlsx-lumB_basal-Unnamed_0; 41598_2023_47816_MOESM6_ESM.xlsx-lumB_her2-Unnamed_0; 41598_2023_47816_MOESM6_ESM.xlsx-lumB_lumA-Unnamed_0; 41598_2023_47816_MOESM6_ESM.xlsx-lumB_normallike-Unnamed_0
Caption: expressed differently across the five subtypes are presented in Supplementary Files S3, S4, S5, **S6**  Supplementary Information 6

Genes (10): NFKBIB PIWIL1 TRAT1 SLC45A3 SNX22 ITGAL CHST6 KLHDC8A CD96 NPHS1
Column: 41598_2023_47816_MOESM7_ESM.xlsx-normallike_basal-Unnamed_0; 41598_2023_47816_MOESM7_ESM.xlsx-normallike_her2-Unnamed_0; 41598_2023_47816_MOESM7_ESM.xlsx-normallike_lumA-Unnamed_0; 41598_2023_47816_MOESM7_ESM.xlsx-normallike_lumB-Unnamed_0
Caption: across the five subtypes are presented in Supplementary Files S3, S4, S5, S6, and **S7**  Supplementary Information 7

Genes (123): AKAP12 BCL2L12 HOXB6 CLCN4 INMT SNX22 B4GALNT3 TCEAL5 PLEKHG3 SPIB PROK2 AMBP TMEM119 PRSS27 ACTN2 FGFR3 CLEC2D PAOX ENO1 CLEC1A CEACAM1 IRF1 BCAR1 UQCC6 DDIT4 EGF GALNT4 IL1B DEPP1 RCOR3 AGBL2 DZIP1L CAMKV CD274 NDST4 APOL6 SH2D1B ISLR2 CD74 FASN LAIR1 HYAL1 FTL KLHDC8A TMSB10 DIO2 IL20RB TAPBP CCR6 IGF1R MYO1F CD99L2 SPATA13 SEC31B ITGA11 FABP5 CYGB CPXM2 ETV7 MANF HCLS1 CDK6 MAGI2 APLP1 TIGAR ITGAL MSL1 CHST6 IFNG CCDC14 VOPP1 TMEM47 H2AC20 CFLAR NFKBIA GLRA3 TRAT1 OTULINL TRPV4 MAPK8IP3 AMT HLA-C RGS5 MUTYH MSX1 SPINK1 CCRL2 HDAC10 EPB41L4A TMEM86B SPEF1 TAP2 FGF14 MEGF8 ARHGAP20 NKPD1 TRAF1 SLC45A3 ZDHHC14 EBI3 HLA-F TNFSF14 RPS24 COXFA4L2 PIWIL1 CD96 GRAP2 CROT LAT IFITM1 NPHS1 NFKBIB PADI2 RXFP1 IL27RA YIPF6 CNDP1 PTGDS HLA-DRB1 SOCS3 KRI1 SLC26A9 ZGPAT
Column: 41598_2023_47816_MOESM2_ESM.xlsx-gene-gene
Caption: \usepackage{amssymb} \usepackage{amsbsy} \usepackage{mathrsfs} \usepackage{upgreek} \setlength{\oddsidemargin}{-69pt} \begin{document}$$C \in BCS$$\end{document}C∈BCS can be found in Supplementary File **S2**  Supplementary Information 2

Genes (23): CPXM2 GLRA3 IGF1R HLA-DRB1 H2AC20 DIO2 DDIT4L STAMBPL1 FASN IFNGR1 STAP2 APLP1 CLEC1A ACTN2 ARHGAP20 CAMKV SLC26A9 PROK2 CCR6 FGFR3 HLA-F COXFA4L2 DZIP1L
Column: 41598_2023_47816_MOESM5_ESM.xlsx-lumA_basal-Unnamed_0; 41598_2023_47816_MOESM5_ESM.xlsx-lumA_her2-Unnamed_0; 41598_2023_47816_MOESM5_ESM.xlsx-lumA_lumB-Unnamed_0; 41598_2023_47816_MOESM5_ESM.xlsx-lumA_normallike-Unnamed_0
Caption: genes expressed differently across the five subtypes are presented in Supplementary Files S3, S4, **S5**  Supplementary Information 5

Genes (19): MAGI2 ISLR2 TAPBP SOCS3 TRPV4 ENO1 CYGB LAIR1 RGS5 EGF GRAP2 CLCN4 RCOR3 TMEM47 FGF14 UQCC6 BCL2L12 EBI3 PLEKHG3
Column: 41598_2023_47816_MOESM3_ESM.xlsx-Basal_Her2-Unnamed_0; 41598_2023_47816_MOESM3_ESM.xlsx-Basal_lumA-Unnamed_0; 41598_2023_47816_MOESM3_ESM.xlsx-Basal_lumB-Unnamed_0; 41598_2023_47816_MOESM3_ESM.xlsx-Basal_normallike-Unnamed_0
Caption: biomarkers. The genes expressed differently across the five subtypes are presented in Supplementary Files **S3**  Supplementary Information 3

Paper: PMC10682442
